Paper: PMC12386028
Source: Rummagene, which extracts columns of genes from supplementary tables. Genes are given as human symbols even where the study used another organism, and not in the table's order.

Column: diseases-13-00245.nxml-Table_2-Abbreviation
Genes (5): ATG5, ATM, IL6, PTEN, SIRT1
